Paper: PMC13746871
Source: Rummagene, which extracts columns of genes from supplementary tables. Genes are given as human symbols even where the study used another organism, and not in the table's order.

Column: Data_Sheet_1.pdf-2-Gene_name
Genes (12): CLNK CR1 ABCA7 CD33 ADAMTS4 APOE TREM2 BIN1 HLA-DRB1 ECHDC3 ZCWPW1 MS4A6A
